Paper: PMC4434585 (part 3 of 5)
Source: Rummagene, which extracts columns of genes from supplementary tables. Genes are given as human symbols even where the study used another organism, and not in the table's order.

Column: NIHMS62644-supplement-Supp_Tables.xlsx-Supplementary_Table_14-Unnamed_5
Caption: within the pancreas, and genomic regions enriched in the enhancer mark H3K4me1 (Fig. 1a, **Supplementary Tables 1,2**)
Genes (1526): AAK1, AARSD1, AASDH, AASDHPPT, ABCA1, ABCA4, ABCC2, ABCC5, ABCC6, ABHD2, ABHD4, ABLIM1, ABLIM2, ABTB3, ACADS, ACKR3, ACOT11, ACOX3, ACP6, ACSBG2, ACSL1, ACSM6, ACTL7B, ACTRT3, ACVR1B, ADAM7, ADAMTS15, ADAMTS20, ADAMTS9, ADAMTSL1, ADAMTSL4, ADARB1, ADCY10, ADGRF1, ADGRG6, ADRA1A, ADRB2, ADRM1, ADSS2, ADTRP, AEBP2, AFAP1, AGK, AGTPBP1, AGTR1, AHCTF1, AHDC1, AHNAK, AIFM2, AJUBA, AK5, AKAP13, AKAP6, AKAP7, AKAP8, AKAP9, AKT3, ALAD, ALDH1A1, ALDH1B1, ALDH3B1, ALDH8A1, ALG14, ALOX5AP, ALPK2, AMOTL2, ANAPC13, ANK2, ANKH, ANKRD1, ANKRD11, ANKRD44, ANKRD46, ANO1, ANO6, ANXA3, ANXA4, ANXA5, AOPEP, AOX1, AP1S2, AP1S3, AP2A1, APOBEC2, APOL1, APOL5, APOO, APP, ARAF, ARFGEF2, ARHGAP22, ARHGAP24, ARHGAP27, ARHGAP28, ARHGAP35, ARHGEF10L, ARHGEF17, ARHGEF19, ARHGEF28, ARID1B, ARID3A, ARID5B, ARL4C, ARMC2, ARNT2, ARSB, ARX, ASAP2, ASB15, ASCC2, ASCL3, ASPA, ASTN2, ATF7IP2, ATG7, ATL2, ATN1, ATP10A, ATP11A, ATP12A, ATP23, ATP5MJ, ATP6AP2, ATP6V1D, ATP6V1H, ATP8A2, ATP9A, ATXN7, AXL, AZIN1, B3GLCT, B3GNT2, B3GNT4, B4GALNT3, BABAM2, BACE1, BAHCC1, BAMBI, BARX2, BBC3, BBOX1, BBX, BCAS1, BCAS3, BCAS4, BCL10, BCL2, BCL2L1, BCL6, BCORL1, BCR, BFSP1, BFSP2, BGN, BICC1, BLK, BLMH, BMP2, BMP5, BMP7, BMPR1B, BOD1, BOK, BRD7, C11orf58, C1D, C1GALT1, C1orf159, C2orf69, CA10, CACHD1, CACNA1C, CACNB4, CADM4, CALD1, CALM1, CALM2, CAMK1D, CAPG, CAPN12, CAPN7, CAPN8, CAPS, CAPZA3, CARD10, CARD11, CARMIL1, CAST, CAVIN3, CBR1, CCDC3, CCDC51, CCDC88C, CCL16, CCN1, CCND1, CCND2, CCNG2, CCNI, CCNK, CCNY, CCR6, CD180, CD36, CD3D, CD5, CD58, CD83, CDC25B, CDC40, CDC42EP3, CDC50A, CDH1, CDH11, CDH2, CDH20, CDH23, CDH3, CDK15, CDKAL1, CDKL1, CDKN1C, CDNF, CELF4, CELSR1, CELSR3, CEMIP2, CEP112, CEP135, CEP164, CERK, CETN3, CFAP251, CFDP1, CGNL1, CHD1L, CHD2, CHD9, CHDH, CHIC2, CHL1, CHMP4B, CHRFAM7A, CHRM3, CHRNA6, CHST3, CIB4, CIP2A, CLCN4, CLCNKB, CLDN1, CLDN12, CLDN22, CLDN23, CLEC2L, CLIC5, CLIP1, CLIP2, CMIP, CMSS1, CMTM8, CNGB1, CNKSR2, CNKSR3, CNN2, CNN3, CNNM1, CNNM2, CNOT2, CNST, CNTN4, CNTNAP4, COG2, COG3, COG6, COL14A1, COL18A1, COL1A1, COL4A1, COL9A1, COLGALT2, COMMD7, COMMD8, COPB1, COPRS, COPS8, COPZ2, CORO2B, CORO7, COX4I2, COX7A2L, CPA5, CPE, CPEB4, CPED1, CPM, CPN1, CRADD, CRB2, CREB5, CRELD2, CRIM1, CRTAC1, CRYAA, CRYBA4, CRYZ, CSF1, CSNK1G1, CSNK1G3, CSRP1, CST4, CSTB, CTAGE1, CTBP2, CTDSP1, CTDSPL, CTIF, CTNND2, CTSC, CWC15, CWC22, CWC27, CXCL12, CXCL13, CXXC5, CYB561, CYB5R2, CYLD, CYP26A1, CYP46A1, CYS1, DACT1, DACT2, DAG1, DAOA, DAPK1, DBX1, DCAF5, DCBLD1, DCBLD2, DCTN6, DDAH1, DDR1, DDX1, DDX6, DEFB1, DEPDC1, DEPTOR, DERL1, DHCR24, DHRS3, DHX15, DIDO1, DIO2, DIPK2B, DIRAS2, DIRAS3, DLC1, DLD, DLG4, DLGAP1, DLGAP2, DLL1, DNAAF5, DNAH17, DNAH5, DNAJC10, DNAJC14, DNAJC15, DNASE1L3, DNM3, DOCK1, DOCK11, DOCK4, DOK4, DOT1L, DPF1, DPT, DRC11, DROSHA, DSCAM, DSG1, DSP, DST, DTD1, DTL, DTNBP1, DUSP4, DUSP5, DYM, DYNC2H1, DYNC2I2, DYNLT1, DZIP1, EBF1, EBF3, EBNA1BP2, ECE1, ECI2, ECRG4, EDEM3, EDNRA, EEA1, EFCAB5, EFEMP1, EFNB1, EFNB2, EHBP1, EHD4, EHF, EIF1, EIF1B, EIF2S3, EIF4EBP1, ELF2, ELFN1, ELL, ELMO1, ELOVL4, ELOVL5, ENAH, ENC1, ENOX1, ENTPD3, ENTPD4, EPB41L4A, EPHB4, EPHX2, EPS8L2, EPYC, ERAP1, ERC1, ERC2, ERGIC1, ERI1, ERMARD, ERRFI1, ESD, ESYT2, ETAA1, ETFBKMT, ETS2, ETV1, ETV6, EXOC4, EXOC6B, EXT2, EYA4, F3, F5, FAAP24, FABP6, FAM110B, FAM3B, FAM50B, FANCC, FARP1, FASN, FAT1, FAT3, FBLN1, FBLN2, FBXL14, FBXO21, FBXO7, FBXW7, FER, FER1L6, FEZ1, FEZ2, FGD2, FGD6, FGF5, FGF9, FGGY, FIG4, FIGN, FLNB, FMN2, FMNL2, FNIP2, FOSB, FOSL2, FOXA1, FOXA2, FOXA3, FOXB1, FOXD2, FOXG1, FOXJ1, FOXK1, FOXN2, FOXN3, FRAS1, FRAT1, FRG2C, FRMD4A, FRMD4B, FRMD8, FRMPD4, FRS2, FRY, FSCN1, FTH1, FUCA2, FUT9, FXYD2, FZD2, FZD4, GABARAPL1, GABRB2, GABRP, GADL1, GALNT10, GALNT4, GALNTL6, GAPVD1, GAS1, GATA6, GBF1, GBX1, GCFC2, GCH1, GCNT1, GDF6, GGH, GGT1, GHSR, GJA10, GJD3, GLIS1, GLIS3, GLUL, GLYCTK, GMPR, GNAT3, GNB1L, GNG7, GOLIM4, GOT1L1, GPBP1, GPC3, GPC4, GPD2, GPR143, GPR176, GPR55, GRAP, GRB2, GREM2, GRHL2, GRIA2, GRIA4, GRIN2B, GRIP2, GRK5, GRM4, GSN, GSTM5, GTF2IRD1, GUCY1A1, GUCY1A2, GUCY2C, GULP1, GYPA, H1-8, H2BC14, HAS1, HAVCR1, HCCS, HDAC2, HDGF, HEBP2, HECTD2, HECW1, HEG1, HELT, HERC1, HES1, HEXIM2, HGF, HHEX, HHIPL2, HIBADH, HIKESHI, HIP1, HIPK2, HIVEP1, HIVEP3, HLTF, HLX, HMCN1, HMGCS2, HNF1B, HNMT, HORMAD2, HOXA1, HOXA3, HOXA5, HOXC4, HRH4, HSBP1, HSF2BP, HSPA2, HSPG2, HTR1B, HTR5A, HYAL4, IER2, IER3, IFIT3, IFIT5, IFT54, IFT70A, IFT81, IGDCC3, IGF2, IGF2BP1, IGF2BP3, IGFBP2, IGFBP5, IGFL3, IGLL1, IGLON5, IKZF2, IL10, IL15, IL1RAPL2, IL22RA1, IL27RA, IL5, IL6ST, ILK, INF2, INHBB, INO80D, INPP5A, IPO7, IQGAP1, IRF1, IRF2, IRF2BP2, IRF2BPL, ISX, ITGA3, ITGB1, ITSN1, IVNS1ABP, JADE1, JAZF1, JDP2, JMJD1C, JUN, KALRN, KANK1, KAT6B, KATNAL1, KCNA5, KCNH7, KCNH8, KCNJ16, KCNK5, KCNMB1, KCNMB2, KCNQ4, KCNS3, KCNV2, KCTD18, KCTD21, KCTD3, KDM6B, KIAA1549L, KIF12, KIF21B, KIF26B, KIF6, KIRREL1, KLF12, KLF15, KLF3, KLF6, KLHL14, KLHL25, KLHL7, KLRD1, KPNA3, KRT18, KRT39, KRT8, KRTAP5-5, KTN1, LAMA3, LAMA5, LAMB4, LAPTM4B, LARGE1, LARS2, LASP1, LATS2, LCA5, LCP2, LCTL, LDLRAD2, LDLRAD3, LGR4, LHFPL4, LHX3, LHX8, LIFR, LIMA1, LIN28A, LITAF, LLGL2, LMCD1, LMNTD1, LMTK1, LMX1A, LMX1B, LONP2, LPIN1, LPIN2, LPP, LRATD2, LRIG3, LRRC32, LRRC8D, LRRFIP1, LRRN1, LSM14A, LSM4, LTBP1, LUZP4, LYPD6B, LYPLAL1, MACC1, MACF1, MACROH2A1, MAD2L1, MAF, MAG, MAGI1, MAGI2, MALSU1, MAML2, MAML3, MAN2B2, MAOB, MAP2K6, MAP3K1, MAP3K8, MAP4K3, MAP9, MAPK10, MAPK14, MARCHF10, MARCO, MAX, MBD5, MBNL2, MBTPS2, MCMBP, MCU, MDFIC, MDGA1, MDH1, ME3, MECOM, MED13L, MED14, MED30, MEGF10, MEIS1, MEOX1, MEOX2, MERTK, MESD, MFSD6L, MGARP, MGAT5, MGAT5B, MGST2, MIB1, MICAL2, MID1IP1, MIDN, MIER3, MKRN1, MLIP, MLLT3, MMP2, MMP24, MN1, MOCS1, MON2, MOSPD1, MOXD1, MPDZ, MPPED2, MPST, MREG, MRM1, MRPL14, MRPL23, MRPS28, MRPS6, MRPS9, MSI1, MSRA, MTBP, MTPAP, MTREX, MTX2, MUC6, MYCL, MYCN, MYH7B, MYH8, MYO10, MYO18A, MYO18B, MYO1C, MYO9B, MYSM1, MYT1L, NAIF1, NCK2, NCKAP5, NCOR2, NCR2, NCS1, NDFIP2, NDST1, NDUFA10, NDUFB7, NDUFS5, NEBL, NEDD4, NEDD4L, NEDD9, NEK10, NFASC, NFATC2, NFE2L3, NFIX, NFKBIZ, NFYC, NHLRC3, NIBAN1, NISCH, NIT2, NMNAT3, NMT1, NOAZFP, NOC3L, NOCT, NOL4, NOM1, NOS2, NOTCH1, NOX3, NPR1, NQO2, NR2E1, NR2E3, NR2F1, NR3C1, NR4A3, NR6A1, NRCAM, NRDC, NREP, NRIP1, NRP1, NRSN1, NSA2, NSD3, NSG2, NSUN7, NT5C1B, NT5C2, NTHL1, NTN1, NTN4, NTNG1, NTNG2, NTPCR, NTSR1, NUAK1, NUCLEOLIN, NUP50, NXN, NXPH2, OGFRL1, OLA1, OLIG1, OLIG3, OPA1, OR10G3, OR1M1, OR6C68, OR6S1, OR9I1, ORC4, OSBPL8, OSR1, OTOGL, OTOS, OXTR, P2RX3, P3H2, PABPC4L, PAK4, PALM, PAPOLA, PAPPA, PAPSS1, PARD6B, PARK7, PARN, PARP11, PARP14, PARP8, PATJ, PAX1, PAX3, PAX6, PBX3, PCDH20, PCGF2, PCMT1, PCTP, PDE11A, PDE1A, PDE4DIP, PDE7B, PDGFB, PDGFC, PDIK1L, PDK4, PDLIM2, PELI1, PELI2, PEMT, PEX2, PF4, PFN2, PHACTR2, PHETA1, PHGDH, PHLDA1, PHLPP1, PID1, PIEZO1, PIK3AP1, PIK3C2A, PIK3C3, PIK3CB, PIK3R1, PIK3R6, PIN4, PIP4K2A, PIP4P2, PJA1, PKDCC, PKP2, PLAAT1, PLAGL1, PLB1, PLCB1, PLCB3, PLCG2, PLCZ1, PLD1, PLEKHA7, PLEKHG1, PLEKHG2, PLEKHM3, PLK2, PLPP7, PLPPR4, PLSCR2, PLXDC1, PLXNA1, PLXNA4, PNCK, POFUT2, POFUT3, POLA2, POLR1A, POLR2B, POU2AF1, PPARA, PPCDC, PPM1L, PPP1R14C, PPP1R17, PPP1R3A, PPP1R3B, PPP4R1, PPP4R2, PRAM1, PRDM16, PRDM2, PREX1, PRKACB, PRKAG2, PRKAR1A, PRKCA, PRKCE, PRKCH, PRKCQ, PRKCZ, PRL, PROM1, PRTFDC1, PRTG, PSKH2, PSMB7, PSMG1, PTAR1, PTF1A, PTGER4, PTGIS, PTK7, PTP4A2, PTPA, PTPN1, PTPN12, PTPN14, PTPRK, PTPRM, PTPRO, PTTG1, PTTG2, PXDC1, PXK, PXN, PYDC2, QRSL1, QTGAL, RAB10, RAB11FIP2, RAB11FIP4, RAB12, RAB17, RAB23, RAB27B, RAB31, RAB38, RAB3B, RAB4A, RAB6C, RAB8B, RABAC1, RAD51B, RALA, RALGAPA2, RAPGEF1, RAPGEF5, RARA, RARB, RASA3, RASGEF1B, RASL11A, RASL11B, RASSF10, RAVER2, RBFOX2, RBKS, RBM19, RBM24, RBM33, RBM43, RBM48, RBMS1, RBMS3, RBPJ, RBPJL, RBPMS, RCAN1, REG3A, RERE, RFPL4B, RFX2, RFX4, RFX7, RGMA, RGS21, RGS3, RGS6, RGS7, RGS9, RHBDD3, RHOB, RHOF, RHOU, RIC8B, RIMS1, RIOK1, RIPK4, RIT2, RLBP1, RMDN2, RNASE6, RND3, RNF144A, RNF144B, RNF38, RNF43, RNLS, ROR2, RPL38, RPL7, RPS14, RPS24, RPS3A, RPS6KA2, RPS6KA3, RTP1, RUSC2, RYR3, SAFB2, SAMD9, SATB1, SBF2, SCAMP1, SCAP, SCARB1, SCD5, SCFD2, SCHIP1, SCIN, SCML4, SCN9A, SCUBE3, SDC2, SEC14L1, SEL1L, SEMA3A, SEMA3C, SEMA3D, SENP1, SEPTIN1, SEPTIN10, SEPTIN9, SERAC1, SERINC5, SERP2, SERPINA11, SERPINA4, SERPINB11, SERPINB6, SERPING1, SERTAD1, SERTAD2, SERTAD3, SESN2, SESTD1, SETBP1, SETD3, SETDB1, SFRP1, SFRP5, SGCD, SGMS1, SH3BGR, SH3BGRL2, SH3BP4, SH3RF1, SHB, SHROOM3, SIL1, SIM1, SIVA1, SKAP1, SKI, SKIDA1, SKOR1, SLA, SLC12A8, SLC16A7, SLC17A2, SLC17A5, SLC22A1, SLC22A15, SLC24A3, SLC26A3, SLC29A4, SLC2A2, SLC30A8, SLC35B3, SLC35F5, SLC37A1, SLC38A1, SLC38A11, SLC38A4, SLC39A11, SLC39A8, SLC3A2, SLC44A3, SLC45A1, SLC45A3, SLC45A4, SLC48A1, SLC4A4, SLC7A11, SLC8A3, SLC9C1, SLCO2B1, SLCO3A1, SLIT3, SLX4IP, SMAD6, SMIM14, SMOC2, SMTN, SMYD2, SMYD3, SMYD4, SNAP25, SNCA, SNCAIP, SNRK, SNX10, SNX11, SNX18, SNX29, SOCS3, SOCS4, SORBS2, SORL1, SOST, SOX11, SOX2, SOX3, SOX6, SOX9, SPAM1, SPARC, SPATA13, SPC25, SPINK1, SPOPL, SPP2, SPRING1, SPRY2, SPSB1, SPSB4, SPTAN1, SPTB, SPTBN1, SPTSSB, SREBF1, SREK1, SRGAP1, SSBP2, SSH1, SSR3, ST13, ST6GALNAC1, STAM, STAM2, STARD13, STAT4, STC1, STIM1, STK24, STK33, STON2, STPG4, STT3B, STX11, SUCLA2, SUCLG2, SUCNR1, SUCO, SULF2, SULT1C2, SUMO1, SUSD6, SYK, SYNC, SYT1, SYT10, SYTL3, TAC4, TACC1, TACC2, TACC3, TACR3, TAGLN2, TANC1, TBC1D16, TBC1D9, TBL1XR1, TBX4, TCEAL9, TCF4, TCF7L1, TCF7L2, TCHP, TCP11, TDRD10, TDRP, TEAD1, TEF, TEKT5, TENM4, TES, TEX2, TFAM, TFAP4, TGFB2, TGFB3, TGIF1, THADA, THBS1, THBS2, THBS4, THSD7B, THUMPD3, TIA1, TIGIT, TINAG, TIPARP, TKTL1, TLE3, TLN1, TLN2, TLR10, TLR3, TLR4, TLR8, TM2D1, TM4SF1, TMBIM1, TMBIM4, TMC1, TMCC1, TMCC2, TMCC3, TMCO5A, TMED10, TMEM106C, TMEM156, TMEM163, TMEM167A, TMEM170B, TMEM174, TMEM178A, TMEM181, TMEM184A, TMEM184B, TMEM185B, TMEM258, TMEM37, TMEM38B, TMEM44, TMEM45B, TMEM64, TMEM74, TMEM9, TMEM98, TMPO, TMSB10, TMX1, TNFAIP2, TNFAIP3, TNFRSF11B, TNFSF11, TNIK, TNKS2, TNRC6B, TNS1, TNS3, TOMM20, TOMM22, TOP2B, TP63, TPCN2, TPRA1, TPSG1, TRA, TRAF3IP2, TRAF4, TRAF6, TRAK1, TRAM2, TRAT1, TREH, TRIB1, TRIM2, TRIM24, TRIM27, TRIM71, TRIML1, TRIP13, TRIP4, TRPM1, TRPM3, TRRAP, TRUB1, TSC22D2, TSPAN2, TSPYL5, TTC13, TTC29, TTC39C, TTC6, TTC7B, TTLL11, TTLL5, TUBD1, TWIST1, TXN2, TYRO3, TYW5, U2AF1, UACA, UBASH3B, UBE2R2, UBR2, UBR4, UCHL1, UCK2, UGT2A3, UGT2B15, UMPS, UNC13C, UNC5B, UNC5C, UNC5CL, UPF2, UQCC2, USP12, USP2, USP25, USP35, USP6NL, USP7, UST, VAC14, VANGL1, VAPA, VAV2, VCPKMT, VDAC2, VEZF1, VIT, VMP1, VPS13D, VPS41, VRTN, VSIR, VTA1, VTCN1, VTI1A, VWA2, VWA5B1, VWA8, VWF, WDFY1, WDR4, WDTC1, WEE1, WLS, WNT2, WRNIP1, WSCD1, WWC1, WWC2, WWP2, WWTR1, XIRP2, XKR9, XPR1, YEATS4, YPEL2, YPEL5, YTHDC2, YWHAG, YY1, ZBTB10, ZBTB16, ZBTB18, ZBTB24, ZBTB38, ZBTB40, ZBTB5, ZC3H15, ZC3H7B, ZCCHC10, ZDHHC14, ZDHHC17, ZFAND3, ZFAT, ZFHX3, ZFHX4, ZFP36L1, ZFP36L2, ZFP64, ZFPM1, ZFPM2, ZMAT4, ZNF236, ZNF362, ZNF445, ZNF462, ZNF503, ZNF507, ZNF521, ZNF532, ZNF557, ZNF592, ZNF596, ZNF621, ZNF664, ZNF683, ZNF697, ZNF764, ZNF827, ZNHIT6, ZNRF3, ZPR1, ZSCAN25, ZSWIM6

Column: NIHMS62644-supplement-Supp_Tables.xlsx-Supplementary_Table_15-Supplementary_Table_15_Oligonucleotides_used_in_this_study
Caption: within the pancreas, and genomic regions enriched in the enhancer mark H3K4me1 (Fig. 1a, **Supplementary Tables 1,2**)
Genes (54): ADAMTS16, AMBP, AMOT, BMP2, CALB1, CASP3, CCN2, CCND1, CTNND1, CTNND2, DKK2, EPCAM, FGFR2, FOXA2, FRAS1, GAPDH, GATA4, GATA6, GLIS3, GUSB, HES1, HHEX, HMBS, HMGA2, HNF1B, HPRT1, IRS1, JAG1, JUN, KRT8, LAMA1, LAMB1, LATS2, MAP3K1, MAPK10, MEIS1, NKX6-1, NOTCH1, NR5A2, ONECUT1, PDX1, PRDM16, PRKAR1A, RBPJ, RFX6, RPLP0, SMAD7, SOX4, SOX9, SPINK1, TBP, TGFBR2, TYRO3, VEGFA

Column: NIHMS62644-supplement-Supp_Tables.xlsx-Supplementary_Table_16-Unnamed_4
Caption: within the pancreas, and genomic regions enriched in the enhancer mark H3K4me1 (Fig. 1a, **Supplementary Tables 1,2**)
Genes (1778): A4GALT, A4GNT, AASDH, AASDHPPT, ABCC12, ABCD3, ABHD11, ABHD17C, ABHD2, ACBD6, ACKR3, ACO1, ACSL1, ACTBL2, ACTN4, ACTR3, ACVR1C, ADAM28, ADAMTS16, ADAMTS6, ADAMTS9, ADCY10, ADCY7, ADGRF5, ADGRG6, ADGRL2, ADGRL3, ADSS2, AFAP1, AFAP1L2, AFDN, AFF1, AGAP1, AGAP3, AGMO, AGO2, AGRN, AGTR1, AHCYL1, AIPL1, AKAP13, AKR1E2, AKTIP, ALCAM, ALDH1A1, ALDH1A3, ALDH7A1, ALG2, ALG8, AMBP, AMELX, AMOT, AMOTL1, AMOTL2, AMPH, ANKRD17, ANKRD23, ANKRD30A, ANLN, ANP32A, ANXA1, ANXA3, AOAH, AOPEP, AP1S3, AP2A2, AP5Z1, APBA1, APBB2, APCDD1, APH1B, APOB, APOBEC4, APOL5, APPL2, AQP4, ARAP2, ARF6, ARG1, ARHGAP18, ARHGAP21, ARHGAP24, ARHGAP26, ARHGAP29, ARHGAP5, ARHGEF1, ARHGEF16, ARHGEF26, ARHGEF28, ARID1B, ARID2, ARID5B, ARL14EP, ARL4A, ARL4C, ARL5A, ARMC2, ARPP21, ASAH2, ASAP2, ASB1, ASH2L, ASTN1, ASXL1, ASXL3, ATAD2B, ATG10, ATP10B, ATP10D, ATP11B, ATP1A1, ATP1B1, ATP2B1, ATP5F1B, ATP5MC1, ATP5PB, ATP5PF, ATP6V0E2, ATP7B, ATRN, ATXN1, ATXN10, AUH, AUTS2, AXIN2, B3GALNT1, B3GALT1, B3GALT5, B3GAT1, B4GALNT2, B4GALT6, BAAT, BACE1, BACH1, BACH2, BAHCC1, BANF2, BANK1, BARD1, BATF, BBOX1, BBS10, BBX, BCAS4, BCHE, BCL10, BCL11A, BCL11B, BCL2L1, BCL6, BCL9, BCLAF1, BCOR, BCR, BEX3, BICC1, BIRC3, BLID, BLTP2, BMAL1, BMAL2, BMP2K, BMP3, BMP8A, BMPR1A, BMPR1B, BOD1, BPNT2, BTBD9, C10orf105, C11orf58, C1D, C1QL2, C1QTNF9, C2CD4B, C8B, CA10, CABYR, CACNB4, CACNG1, CADM1, CALB1, CALCB, CALCRL, CALM2, CAMK1D, CAMK1G, CAMK2D, CAMK2N1, CAPN2, CAPN8, CAPN9, CAPZA2, CAST, CAV2, CAV3, CBLB, CBR4, CBX2, CBX4, CBX7, CBY2, CCDC141, CCDC3, CCDC8, CCDC90B, CCKAR, CCL20, CCN1, CCN2, CCN4, CCND1, CCND2, CCNI, CCNJL, CCNL1, CCR4, CCT2, CCZ1B, CD164, CD180, CD1D, CD200, CD300A, CD36, CD3E, CD59, CD5L, CDC37L1, CDC42EP1, CDC42EP3, CDCA2, CDCA7L, CDCP1, CDH10, CDH18, CDH2, CDH5, CDH6, CDK14, CDK5RAP3, CDK6, CDKN1C, CDON, CDT1, CDX2, CDYL, CEBPD, CELF2, CEMIP, CENPE, CENPU, CEP135, CERK, CERS5, CETN3, CFAP45, CGNL1, CHD1, CHD2, CHD6, CHD9, CHRM2, CHST2, CHST9, CIB4, CITED2, CITED4, CLDN10, CLDN16, CLDN20, CLDN22, CLDN23, CLEC14A, CLEC3B, CLINT1, CLSTN2, CLU, CLVS2, CMPK2, CMSS1, CMTM7, CNGB3, CNKSR2, CNKSR3, CNN3, CNNM1, CNTN2, CNTN3, CNTN6, CNTNAP2, CNTNAP4, COBL, COL14A1, COL18A1, COL19A1, COL21A1, COL27A1, COL28A1, COL3A1, COMTD1, COPS5, COPS8, COX19, COX4I2, COX7A2, CP, CPA1, CPB1, CPD, CPQ, CPSF6, CPXCR1, CRB2, CRBN, CRIM1, CRTC3, CRYBA4, CSE1L, CSMD3, CSPP1, CST3, CTAGE1, CTBP2, CTNNA2, CTPS1, CTSL, CTSO, CUX2, CXADR, CXCL1, CXCL17, CYB5A, CYB5R2, CYBB, CYLC2, CYP1B1, CYP26B1, CYP3A7, CYP4V2, CYP51A1, CYRIA, DAAM1, DAAM2, DAB2, DACH1, DAGLA, DAOA, DAP, DBF4B, DBX1, DCAF12, DCLK2, DCN, DCT, DDAH1, DDI1, DDR1, DDX18, DDX52, DEGS2, DEPDC7, DHCR24, DHDDS, DHRS3, DHX40, DIAPH3, DIP2C, DIRAS3, DKK2, DLD, DLG5, DLGAP2, DLL1, DLX3, DLX4, DMAC2L, DMRT1, DMRTB1, DNAH17, DNAH6, DNAH7, DNAJC15, DNASE1L3, DNASE2B, DNMBP, DOCK10, DOCK7, DPF3, DPP10, DPY19L3, DSC1, DSCAML1, DSG3, DSP, DSTN, DTD2, DUSP10, DUSP14, DUSP29, DUSP6, DUSP9, DYNC1I1, DYNLRB2, DZIP3, ECHDC3, ECT2L, EDEM3, EDIL3, EDN1, EDNRA, EDRF1, EEF1B2, EEF1E1, EFEMP1, EFHB, EFHC1, EFHD2, EFNA5, EFNB1, EFNB2, EGFL7, EGFR, EHBP1, EHD2, EIF1B, EIF2S3, EIF4B, EIF4G3, EIF5A2, ELAC2, ELAPOR2, ELF1, ELF2, ELF5, ELL2, ELOA, EMC2, EMID1, EML4, EMP1, EMSY, EMX1, EMX2, ENC1, ENOX1, ENPP6, ENTPD3, ENTPD5, ENTREP1, EPAS1, EPB41L5, EPCAM, EPCIP, EPHA4, EPHA7, EPM2A, EPYC, ERBB4, ERC1, ERC2, ERI1, ERLIN2, ERMARD, ERN1, ERRFI1, ERVFRD-1, ESM1, ESX1, ETAA1, ETFB, ETV1, ETV3, ETV4, EVX1, EXOC6, EXOC7, EXT1, EYA1, EZH2, EZR, FAIM, FAM163A, FAM174B, FAM20A, FAM241A, FAM3D, FAM50B, FAM53B, FAM9C, FANCC, FANCE, FANK1, FAT3, FAT4, FBXL14, FBXL4, FBXO25, FBXO30, FER1L6, FERMT1, FES, FEZ2, FFAR2, FGA, FGF12, FGF3, FGFBP2, FGFBP3, FGFR1, FGFR2, FGGY, FHIT, FHL2, FILIP1L, FKBP4, FLNB, FLRT2, FLRT3, FMN2, FMO2, FN1, FNDC3B, FNTA, FOLR3, FOSL2, FOXA1, FOXA2, FOXD1, FOXK1, FOXO4, FOXP1, FOXP2, FOXP4, FRAT2, FREM2, FRG1, FRMD1, FRMD4A, FRMD6, FRMPD4, FRY, FRZB, FSCB, FSTL5, FTO, FUT8, FZD1, FZD5, FZD7, FZD8, G6PC1, GAB2, GABRP, GADD45A, GADD45B, GADD45G, GALC, GALNT2, GALNT5, GALNT7, GALR1, GAP43, GAPVD1, GAS1, GASK1B, GATA4, GATA6, GATB, GATM, GBE1, GC, GCA, GCLM, GCM1, GCNT1, GCNT2, GCNT4, GCOM1, GHITM, GINS2, GIT2, GJD4, GLI2, GLOD4, GLRX, GLRX3, GLS, GMCL1, GMPR, GNAI1, GNAL, GNAQ, GNAZ, GNE, GNG12, GNPAT, GOLGA7B, GOLIM4, GOT2, GP9, GPC4, GPC5, GPC6, GPR12, GPR21, GPR25, GPR31, GPR45, GPR6, GPR68, GPRC5C, GRAMD1B, GRB14, GREB1, GRHL2, GRIA4, GRIK1, GRIK2, GRIN2A, GRM7, GRM8, GRP, GRPEL1, GRPR, GSDMC, GSE1, GSTA2, GSTO1, GTF2E2, GTF3A, GTPBP4, GUCY1A1, GUCY1A2, GUCY1B1, GZMB, H2BC13, HAAO, HABP2, HACE1, HAUS7, HCRTR2, HDAC9, HDHD3, HEBP2, HEG1, HES1, HEXB, HEY1, HHIP, HHIPL1, HIC1, HIF1A, HIKESHI, HIPK2, HIVEP2, HLA-C, HLCS, HMGA2, HMGCLL1, HMGCS2, HMOX1, HNF1A, HNF4G, HNMT, HNRNPA3, HNRNPM, HOOK1, HOXA1, HOXA3, HOXA4, HOXB2, HOXC4, HPCAL1, HPX, HS3ST4, HS6ST1, HSDL2, HSP90B1, HSPA4, HSPB1, HSPG2, HSPH1, HTR1A, HTR2A, HYCC1, IBTK, ICAM2, ID2, ID4, IFIT1B, IFNGR1, IFNK, IFT70A, IGF2, IGF2BP1, IGF2BP3, IGFBP3, IGFBP7, IGFL2, IGFN1, IGLL1, IL15, IL17RB, IL5RA, IL6ST, IMMP2L, IMPG1, INHBA, INO80D, INPP4B, INPP5F, INSIG1, INSIG2, INSM1, INSR, INTS14, INTS4, IPCEF1, IPMK, IRF2BP1, IRF2BP2, IRF2BPL, IRS1, IRS2, ISL1, ISYNA1, ITGB1, ITGB1BP1, ITGB5, ITM2C, ITPR3, IVNS1ABP, JAG1, JAK1, JARID2, JOSD1, JPH2, JUN, KATNB1, KCMF1, KCNAB1, KCNG1, KCNH7, KCNIP4, KCNJ16, KCNJ2, KCNJ3, KCNK1, KCNK16, KCNMB1, KCNMB2, KCNMB4, KCNN2, KCNQ4, KCNQ5, KCNS3, KCNV1, KCTD16, KCTD17, KCTD19, KCTD8, KDM2B, KDM6A, KHDRBS2, KHDRBS3, KIAA1217, KIF13B, KIF16B, KIF3C, KLF2, KLF3, KLF4, KLF5, KLF9, KLHL1, KLHL21, KLHL25, KLHL5, KLLN, KRABD4, KRAS, KREMEN1, KRR1, KRT17, KRT23, KRT78, KRTAP5-6, L3MBTL4, LAMA1, LAMB1, LAMB4, LARGE1, LASP1, LBH, LBR, LCA5, LCTL, LDLRAD1, LGALS8, LGALSL, LGR4, LHFPL2, LHX1, LHX5, LIMCH1, LIPC, LMCD1, LMO7, LMOD2, LMX1B, LNX1, LOXL2, LPCAT2, LRATD2, LRFN2, LRFN5, LRGUK, LRIG1, LRIG3, LRP11, LRP6, LRRC3B, LRRC7, LRRCC1, LRRFIP1, LRRN3, LRRTM2, LRTM2, LSAMP, LSG1, LUC7L3, LYPD6, LYPLAL1, LYZL1, LYZL2, LYZL6, LZTS1, MACF1, MACROH2A2, MAF, MAFK, MAGEH1, MAGI1, MAGI2, MALSU1, MAML3, MAN1A2, MAOA, MAP1LC3B2, MAP2, MAP2K5, MAP3K1, MAP3K8, MAPK10, MAPK8, MARCKS, MASP1, MAST4, MAT2A, MAT2B, MATN2, MBD5, MBL2, MBOAT2, MBP, MBTPS2, MCF2L, MCF2L2, MCHR2, MCL1, MCM3, MCTP2, MDFIC, MDGA2, ME3, MECOM, MED13, MED13L, MED30, MEF2C, MEIS1, MEIS2, METTL24, METTL4, MFNG, MFRP, MFSD6L, MGA, MGAT4C, MGAT5, MGME1, MGST2, MICAL2, MID1, MID1IP1, MKKS, MLN, MLYCD, MMADHC, MMP15, MN1, MND1, MNX1, MOB3B, MON1B, MORC2, MPZL1, MROH2B, MRPL19, MRPL23, MRPS23, MRTFB, MSANTD4, MSH5, MSI2, MSMO1, MSR1, MSRA, MSRB2, MTDH, MTHFD1L, MTMR11, MTMR2, MTNR1A, MTNR1B, MTRES1, MUC13, MX2, MYADM, MYC, MYH10, MYH13, MYH15, MYH9, MYLIP, MYO16, MYO18A, MYO9A, MYOCD, MYOF, NABP1, NACA2, NACC2, NAGLU, NAP1L5, NARS2, NAT2, NAV2, NBEA, NBEAL2, NCKAP5, NCOA3, NDFIP2, NDUFV2, NEBL, NECAB1, NECTIN3, NEDD4, NEDD9, NEFM, NEUROD1, NEUROD2, NEUROD6, NFATC2, NFE2L3, NFIA, NFIL3, NFKB2, NFRKB, NFU1, NINJ2, NIT2, NKAIN3, NKX6-1, NKX6-2, NLK, NMT2, NNMT, NOCT, NOG, NOL11, NOL4, NOSTRIN, NOTCH1, NPAS3, NPC1, NPS, NPVF, NR2C2, NR2F1, NR2F2, NR3C1, NR5A1, NRARP, NRBF2, NRDC, NRDE2, NRG1, NRIP1, NRP1, NRP2, NRXN3, NSRP1, NSUN3, NT5C1B, NT5C2, NTF3, NTMT1, NUAK2, NUCB2, NUDT12, NUDT4, NUF2, NUS1, NXPH1, NXPH2, NXT1, OARD1, OCA2, ODC1, OGDHL, OGFRL1, OIT3, OLIG3, OMA1, ONECUT1, OPRK1, OR51E2, OR6C4, OR9Q1, OSBPL10, OSBPL8, OSBPL9, OSMR, OSR1, OSTM1, OSTN, OTOF, OTOL1, OTX1, OXA1L, OXGR1, OXR1, P2RX4, P3H2, PACRG, PADI1, PAK3, PALMD, PALS1, PANK3, PAPSS2, PARD3, PARD3B, PARD6B, PARL, PARN, PARP16, PAWR, PBX1, PCDH10, PCDH18, PCDH7, PCGF5, PCNX2, PCSK1, PCSK5, PDE1C, PDE3A, PDE4D, PDE5A, PDE9A, PDGFA, PDGFC, PDHA2, PDHB, PDLIM1, PDX1, PDZD8, PDZK1IP1, PDZRN3, PELI2, PER1, PERP, PEX2, PFKFB3, PFKP, PGAP1, PGBD5, PGRMC2, PGS1, PHACTR1, PHACTR2, PHC2, PHF21A, PHF6, PHGDH, PHLDA3, PHLPP1, PHYHIPL, PIAS1, PIAS3, PIGC, PIGR, PIK3C2G, PIK3C3, PIK3CA, PIK3CB, PIK3IP1, PIK3R1, PIM1, PITX1, PIWIL3, PJA1, PJA2, PKDCC, PKNOX2, PLA2G4A, PLAC1, PLAGL1, PLCB4, PLCE1, PLCG2, PLCL1, PLEKHA5, PLEKHA7, PLEKHF2, PLEKHG1, PLEKHG3, PLEKHG7, PLPP1, PLPP3, PLS3, PLSCR4, PLXDC2, PLXNB1, PLXNC1, PLXND1, PMFBP1, PMM1, PNPT1, PNRC2, POC5, PODXL, POGK, POLR1E, POLR2C, POLR3B, POMGNT2, POU3F3, POU5F1, POU5F2, PPFIBP2, PPIAL4A, PPIC, PPM1H, PPP1CB, PPP1R13B, PPP1R2B, PPP1R2C, PPP1R3B, PPP1R3C, PPP1R9A, PPP2R1B, PPP2R5A, PRAG1, PRB2, PRG3, PRICKLE1, PRICKLE2, PRIM2, PRKAA2, PRKD1, PRKG2, PRL, PRPF18, PRPF40A, PRPF8, PRPH2, PRPS2, PRSS23, PRSS55, PRTG, PRUNE2, PSAPL1, PSD2, PSIP1, PSMA1, PSMB3, PSMD6, PTBP1, PTBP2, PTGES, PTGFRN, PTGIS, PTK2, PTPN13, PTPN14, PTPRN2, PTPRU, PUM3, PYGO1, QRFP, QRFPR, RAB11FIP2, RAB11FIP4, RAB12, RAB17, RAB27B, RAB28, RAB32, RAB38, RAB3C, RAB4A, RAC1, RAD23B, RAD51B, RAG2, RAI1, RALGAPA2, RALY, RANBP3, RAP2A, RAPGEF2, RAPGEF6, RARA, RARB, RARS1, RASD1, RASGRP3, RASL11B, RASSF10, RAVER2, RBBP8, RBFOX2, RBM47, RBMS3, RBP1, RBPMS, RCN1, RDH10, REEP3, RELL1, RERE, RETREG1, REV3L, RFC3, RFFL, RFPL4B, RFX3, RFX4, RGCC, RGL4, RGPD5, RGR, RGS1, RGS10, RGS18, RGS4, RHEB, RHOB, RHPN2, RIMS1, RIN2, RIT2, RLBP1, RMDN2, RMI2, RNASE1, RNASE12, RNASEH2B, RND1, RND3, RNF113B, RNF152, RNF19A, RNF217, RNFT2, ROBO1, ROBO2, ROR1, RORA, RPL10L, RPL30, RPLP0, RPLP1, RPS21, RPS6KA3, RPS9, RRAGA, RREB1, RRP8, RSBN1L, RSPH4A, RTL8C, RTN4, RTN4RL1, RUBCNL, RUFY4, RUNX1, RUNX2, RUSC2, RWDD3, RXFP2, RYK, S100PBP, SAE1, SALL2, SALL4, SAMD4A, SAMSN1, SAP30L, SARDH, SARM1, SATB2, SAYSD1, SCAF11, SCAND3, SCCPDH, SCGN, SCML4, SCN1A, SCP2D1, SCTR, SDC4, SDK2, SDR42E1, SEC11C, SEC14L1, SEMA3A, SEMA3C, SEMA3E, SEMA6A, SEMA6D, SENP6, SEPTIN11, SEPTIN9, SERINC5, SERPINA1, SERPINA5, SERPINB1, SERPINB11, SERPINB3, SERPINB9, SERPINF1, SERPINI1, SESN1, SETBP1, SETD7, SETX, SEZ6L, SGCG, SGK1, SH2B2, SH2D1A, SH2D4A, SH3BGRL2, SH3BP5, SH3D19, SH3GL3, SH3RF2, SH3TC2, SHB, SHH, SHISA2, SIK1, SIPA1L3, SIX2, SKA1, SKAP1, SKAP2, SKIDA1, SKIL, SKOR1, SLC11A1, SLC14A2, SLC16A12, SLC16A7, SLC17A3, SLC1A4, SLC1A7, SLC20A2, SLC22A2, SLC22A23, SLC24A2, SLC25A18, SLC25A21, SLC25A51, SLC26A8, SLC2A2, SLC30A10, SLC38A2, SLC3A1, SLC44A1, SLC44A3, SLC44A5, SLC45A1, SLC45A2, SLC4A11, SLC5A3, SLC5A9, SLC60A2, SLC6A4, SLC6A6, SLC75A1, SLC7A11, SLC7A5, SLC9C1, SLF1, SLIT2, SLITRK2, SLTM, SMAD3, SMAD7, SMARCA1, SMC3, SMIM15, SMIM21, SMIM29, SMOC1, SMOC2, SMPD1, SMPX, SMUG1, SMYD2, SMYD3, SNRNP48, SNTB1, SNTG1, SNX11, SNX16, SNX19, SNX2, SNX9, SOBP, SOCS5, SOD3, SORBS1, SOS1, SOX11, SOX13, SOX2, SOX4, SOX5, SOX6, SOX9, SP3, SPAG16, SPATA2, SPINK1, SPINK14, SPOCK2, SPOPL, SPPL3, SPRED1, SPRY1, SPRY2, SPTAN1, SPTBN5, SPTLC3, SREBF1, SRF, SRGAP3, SRSF10, SRSF11, SRSF5, SSR1, SSR3, SST, SSTR4, ST14, ST18, ST3GAL5, ST6GALNAC2, ST6GALNAC6, ST7, ST8SIA2, ST8SIA3, STAB1, STAC, STAG1, STAT1, STK17A, STOML3, STON1-GTF2A1L, STON2, STRN, STT3B, STX10, STX17, STX18, STX8, STXBP5L, SUCNR1, SULF1, SULF2, SULT1B1, SULT1C4, SUPT3H, SUPT4H1, SUSD4, SVIL, SVOPL, SWAP70, SYDE2, SYN3, SYNE1, SYNJ2, SYNM, SYNPO, SYNPR, SYPL1, SYTL2, TAB2, TACC1, TADA2B, TAF1D, TAFA2, TAMALIN, TANC2, TANGO6, TARBP1, TAX1BP1, TBC1D31, TBC1D5, TBL1XR1, TBX18, TBX2, TBX3, TBXT, TC2N, TCAIM, TCF21, TCF4, TCF7L2, TCIM, TDRD3, TDRP, TECR, TEF, TEKT3, TENM4, TESC, TESK1, TET2, TEX38, TFB1M, TFDP3, TFEC, TGFB3, TGFBR2, TGIF1, TGOLN2, THBD, THBS1, THBS2, THBS4, THEM4, THEMIS, THRB, THUMPD2, THUMPD3, TIAM2, TICAM2, TIGAR, TIGD2, TIGIT, TIMD4, TJP1, TKTL2, TLCD4, TLE1, TLE3, TLL1, TLR3, TLR4, TLR8, TM2D1, TM4SF18, TM4SF4, TM9SF3, TMCO5A, TMEM107, TMEM123, TMEM135, TMEM139, TMEM140, TMEM14A, TMEM167A, TMEM17, TMEM170B, TMEM178A, TMEM181, TMEM184A, TMEM184C, TMEM196, TMEM200A, TMEM236, TMEM242, TMEM255B, TMEM26, TMEM260, TMEM263, TMEM45B, TMEM47, TMEM51, TMEM65, TMEM87B, TMEM88, TMEM92, TMPRSS2, TMTC2, TNFAIP3, TNFRSF19, TNFSF13B, TNIK, TNKS, TNNI3K, TNP1, TNS3, TOB1, TOM1L1, TOMM70, TOX3, TP53AIP1, TP63, TPD52L1, TPM1, TREH, TRH, TRIB2, TRIM13, TRIM32, TRIM37, TRIM45, TRIM61, TRIML1, TRIO, TRIT1, TRMT9B, TRMU, TRNP1, TRPC4AP, TRPM3, TRPV4, TSC22D2, TSEN15, TSHB, TSHZ3, TSPAN8, TTC19, TTC22, TTC7B, TTC8, TTI1, TTLL2, TTLL5, TTLL6, TTLL7, TTPAL, TTR, TUBD1, TUT7, TXNRD3, TYRP1, TYW1, TYW5, UBASH3B, UBE2E3, UBE2H, UBE3A, UBL3, UCK1, UCP1, UFL1, UGCG, UGDH, UGT2A3, UGT2B10, UGT2B7, ULBP3, UMPS, UNC13C, UNC5C, UNC5D, UPF1, UPK3A, UQCR10, UQCRFS1, USH2A, USO1, USP1, USP24, USP25, USP53, UST, UTP18, UTRN, UXS1, VAC14, VASH1, VCAN, VEGFA, VGLL2, VGLL4, VILL, VLDLR, VMP1, VPS13D, VPS25, VPS33A, VPS37A, VPS53, VRK1, VWC2L, WARS2, WASL, WBP4, WDR74, WDSUB1, WIF1, WNK1, WNT16, WNT4, WNT7B, WWC2, WWOX, XKR5, XPNPEP1, XPOT, XYLT1, YARS2, YPEL1, ZBTB18, ZBTB20, ZBTB7C, ZC3H18, ZDHHC7, ZFAND3, ZFHX3, ZFHX4, ZFP36L1, ZFP36L2, ZFP64, ZFP69B, ZFPM2, ZFX, ZHX2, ZKSCAN1, ZMAT4, ZMIZ1, ZMIZ2, ZNF184, ZNF217, ZNF281, ZNF367, ZNF385D, ZNF462, ZNF503, ZNF521, ZNF579, ZNF608, ZNF618, ZNF648, ZNF664, ZNF703, ZNF704, ZNF706, ZNF710, ZNF747, ZNF750, ZNF770, ZNF778, ZNF831, ZNRF4, ZPLD1, ZPR1
